Paper: PMC9683969
Gene lists read by software from the paper's tables and supplementary files (Rummagene). Names were converted to human gene symbols, whatever the organism studied; row order is not kept.

Column: BMRI2022-2055900.pdf-7-PTGS2
Genes (14): AKT1 CASP3 CHUK IL6 JUN MAPK1 MAPK14 MAPK3 NFKBIA PRKACA RELA TNF TP53 VEGFA

Column: BMRI2022-2055900.nxml--Target
Caption: (xanthogalenol), and B2 (stigmasterol) were chosen for molecular docking verification with the core genes (**Table 4**)  The network topology parameters of the top 16 targets, based on BHD compounds, BM targets, and pathway networkPTGS2HSP90AA1RELAMAPK1AKT1MAPK3JUNMAPK14CHUKPRKACATNFNFKBIATP53IL6CASP3VEGFA
Genes (16): AKT1 CASP3 CHUK HSP90AA1 IL6 JUN MAPK1 MAPK14 MAPK3 NFKBIA PRKACA PTGS2 RELA TNF TP53 VEGFA
